Source: Rummagene, which extracts columns of genes from supplementary tables. Genes are given as human symbols even where the study used another organism, and not in the table's order.

Genes (6): ATG7 EIF2B2 EIF4ENIF1 MCM8 POR USP36
Column: v1.xml-Table_2-Gene

Genes (16): ATM BLM BRCA1 BRIP1 CLPP EIF4ENIF1 FANCA FANCD2 FANCM MARF1 MCM8 MSH5 RAD51D RECQL4 SLX4 USP36
Column: v1.xml-Table_3-Gene

Paper: PMC13673265
